Paper: PMC12867138
Gene lists read by software from the paper's tables and supplementary files (Rummagene). Names were converted to human gene symbols, whatever the organism studied; row order is not kept.

Column: jci-136-194138-s150.xlsx-Fig_S4-Unnamed_0
Genes (39): RAB5IF, JUND, PLAAT2, SQSTM1, BUD23, JCHAIN, JUN, FOSB, NTAN1, KLF6, HSPB1, GADD45B, DCPS, TNFRSF17, PPP1R15A, BAG3, HSPA1A, ZFP36, SELENOT, IGLL5, CD52, HSPH1, PSMB8, FOS, ANAPC11, BUB3, NFKBIA, SLC38A2, JUNB, MESD, ATP5F1C, DUSP1, HSPA1B, PSMB9, PEBP1, MYDGF, SELENOS, DNAJB1, CCDC32
